Source: Rummagene, which extracts columns of genes from supplementary tables. Genes are given as human symbols even where the study used another organism, and not in the table's order.

Genes (2179): WDR33 ST6GAL1 JMJD6 TRMT5 SASS6 LGR4 LZTS1 LOC102723996 ZNF155 ZNF764 SHOC2 DTL RASAL2 MAP10 APPBP2 RAB36 TRUB1 SLC19A2 TICRR HSD17B1 TFIP11 NHLRC2 KANSL1 OPA3 ETV5 DOCK10 SMAD2 MRFAP1L1 ABL2 MASTL UBL3 NFKBIL1 SOX2 PGAP4 TEFM CNOT6L PUS3 FZD3 KCNJ12 PPP2R3A ZNF100 RNF122 ZNF101 GOLPH3L JADE1 FADD FOXN2 TMEM60 FNDC3A HDX C19orf44 PDE12 ZNF461 C14orf93 HERPUD1 CACNB2 ZBTB45 TYW2 DDIT4 CAMSAP1 TTC33 ARID2 FBXO5 KPNA5 SPIN4 CIRSR KIF18B FBXL14 TRPC4 RP9 TOR1AIP2 COG3 HK2 RPAP2 NEDD9 SOCS1 ADAMTS1 RC3H1 RASL12 PIP4K2A LIN7C GLI2 GCNT1 VCPIP1 FAHD1 TLCD4 TBL1XR1 CCDC87 MTNAP1 MTRFR ONECUT2 ZNF224 CCNJL TRIM21 FAM53B C7orf25 PPARGC1B CDCA4 ZBED4 CENPB RRP1B ATG14 SDHAF1 MCAT PCDH20 TMTC2 ZNF16 SFMBT2 PPP1R26 DUSP6 RMP64 DENND1B MBIP OVOL1 CPTP TAF5 ZFYVE1 COA7 BTN2A2 NFKBIA SUSD6 MED21 ZBTB33 ZNF354B GALNT3 ADNP TP53BP2 CEP85L KDM4D HS2ST1 ZNF440 ASXL2 ZNF30 RUMY1 MISO1 PIK3CB AKAP11 RNF111 PIGA PNMA1 REL TET1 ZC3H10 CNST TRAPPC10 IRF2 ZNF620 ZNF775 ANKRD13C CEBPG SUFU RNF217 HIVEP1 EXOC8 PPP1R10 ARID1B TANC1 GTF2B ZFP91 ZNF34 SRFBP1 TERF2IP MEF2D MARK2 NOL4L DCP1B CHMP7 ENTPD7 THAP9 KIF1B MIER1 ZNF576 UBE3A R3HCC1L GPATCH2L MUL1 JRKL ZBTB34 SRSF12 TNFSF9 DDHD1 CDC42EP4 MCM10 NAA30 ATOSA BRWD1 ATF2 ZNF148 RAPGEF6 YARS2 PDZD8 IREB2 SFR1 NLRP12 CHIC2 SLC26A2 STIM2 ELAVL2 HEY2 NKRF FOSL2 PRDM11 ZNF296 IRGQ DHFR2 ZNF180 GIGYF2 HJURP NSD3 SMAD4 PPP1R18 CHD8 PDPK1 PRDM14 CEP76 ANKRD49 ZNF354A MTX3 RNF19A ZNF624 TTC28 NAIF1 BHLHE40 KBTBD7 YAE1 RTL10 TUT7 DEPDC5 RHPN2 SACK1D ZHX1-C8orf76 KIF11 SGTB ANKRD16 ID3 NEU3 C4orf46 DTX4 PPP1R3C NUP214 PRDM10 TBP PLK4 MARK1 KLHDC10 ATF7IP CCNG2 GPR37 SCAF4 ZNF609 MOB3C MAML3 SLF1 ZMYM6 STIL UTP15 FOXP1 SDE2 TBK1 SNX33 ZNF37A ASH1L SH3RF1 DLX6 SIAH1 MOB1B ZBTB24 ETS2 OSGIN2 RFXAP ESCO2 DEDD2 PPP1R12A CDC5L RLIM SYNJ2BP KLHL21 ZNF865 RSBN1L LYSMD1 GSPT2 ZNF625 CCDC77 ATP8B1 RAP2B USP43 USP47 PGRMC2 XRCC2 TMEM263 OTULIN CSRNP1 PRR14L ZNF548 SYT4 FUT2 METRNL ZNF619 FBXW11 PEX11A KIF2A ANKRD17 ZNF784 SCYL3 STAM STK38 CLK1 YOD1 ARID5A PIM3 FAM124A PALS1 ZNFX1 AFG2A ZRANB1 PHF2 AKAP8 NFRKB SURF6 B3GALT1 CKAP2L MRTFA TMEM132D ARHGEF2 TNRC6C ZNF211 KIAA0232 CEP152 CCDC174 ZNF433 PRRC1 ZFHX3 ZMYM1 KIAA1328 POLD3 GRHL1 ADAT3 ZNF410 IER5 MARVELD3 SPOP ARHGEF10L HIF1AN NUP153 ZNF678 CLDN1 HROB ZNF90 SCAI DUSP10 TAF1B WNT5A PDZRN3 ZNF215 NPY5R GORAB SESN2 SLC60A2 TCF20 CCDC12 ZNF426 ZNF823 FASTKD5 KMT2A ZBTB11 SNAPC1 KBTBD2 GAPVD1 ZIC5 DYRK1A USP16 DDIT4L ZNF182 NAV2 PTGR3 ZNF283 RNF139 FAM111A SYT1 RASA2 GTF2IRD1 ZNF253 ZSWIM1 KIAA1217 ZNF45 PROSER2 EGR2 ZFP62 SLC16A12 ZNF486 RGMB UBAP1 BAG3 APBB2 KIAA1549 NIF3L1 REV3L LURAP1 TMEM86A ZNF324 AKAP13 ACBD3 FUT8 CAMSAP2 TCEAL1 CDC37L1 TBC1D30 KDM1B CCNJ PARD6B PLA2G3 RBM33 HEYL OXSM HEXIM2 E2F3 ZNF157 LRIG1 TASOR ZNF134 IBA57 KDM5B RESF1 METTL14 SPEN SAP130 ZFP30 KCNB2 MBLAC2 ADAT1 NIPAL1 CSTF2T UBASH3B TANC2 MRPL46 ZNF429 SNRNP35 AEBP2 RAB19 C19orf73 WDR47 ZNF597 ZNF277 LRRC8C PKN2 STAM2 MAPK7 QRSL1 TNRC6A ATXN7 JMY BSN STXBP5L MGAT3 CYB561D1 USP36 RELCH OSBP PIK3R1 RBM12B NEIL3 ZNF232 LRCH3 L3MBTL3 ZBED6 ZNF644 ARC FAM111B ZNF562 FBXW2 CSNK1G3 LRIG2 NRDE2 ZNF133 ASTE1 ZBTB4 ASB8 RBM7 ATE1 IKZF2 TLR4 USP1 ZNF629 THAP1 FIP1L1 FHIP1B SLC25A30 MIOS ZNF765 DNAJB12 ARHGAP12 ITCH TTBK2 KLF11 ARMCX5-GPRASP2 HTR2C ZNF256 RETREG3 ERBIN SLC24A2 KCNN2 PEX13 N4BP2L2 ZBTB35 E2F7 ZNF382 ALG2 RSF1 MOB3B KEAP1 ENPP5 FAM43A ZSCAN20 PMEPA1 CHAMP1 HSPA13 CWC22 CBLL1 PKNOX1 CASD1 KCTD2 LIN52 TSLIG2 LRRTM1 ELMO2 GTF2E1 MTMR3 PANX1 ZNF181 CCNL1 CCDC160 KIF23 CNOT12 ZBTB43 ZNF439 TBC1D14 BAG5 DLX5 UTP23 FRAT1 PTCH1 RNF6 FOXO3 TOPBP1 TBCC IL17RD CBX4 CALCRL REPIN1 C1orf216 ZNF780B ZNF805 FNDC3B ZNF141 STRIP1 GEMIN4 SEMA6D ZFP69 KDM8 RAB23 PPM1D GZF1 ACVR1 UBE2G1 ZNF814 TOGARAM1 FBXO45 TAOK3 TTPAL PPP1R3D ABCA1 NIPA1 TTN RGS7BP FLRT3 GINS3 GOLGA2 CXCL3 RXRB WDCP GNE TSC22D2 DNAJB9 MTF2 RORB ATP7A RAPH1 BEND3 COX10 CNKSR3 XRN1 PBK SLC35D1 BRIX1 TP53INP1 GJA4 ASAP1 KLHL28 PIM1 GATAD1 DIPK1A ZNF397 GSK3B NSUN6 ZNF71 FAM110A SPOPL B3GALT6 TMOD2 EDEM3 ZIC2 TSPYL5 NFX1 ZNF879 BRF1 INIP PHF20L1 TEF FAM171B CTCF ZNF446 SECISBP2L TMEM168 NHSL1 DIPK2A ZNF611 RAB33A ZNF777 ANAPC10 ZNF566 ZNF417 NHLH2 FUT4 NRROS SEMA3A CITED2 BRPF3 TDRD3 LEMD3 GRHL2 ETFBKMT OPHN1 PHF20 GADD45A NCKAP5L CEP295 IRX2 CDKAL1 SOWAHD PRKD2 GEMIN6 POC5 ALX1 BICD1 FUT1 FGF18 RHOH STK4 ZNF581 FBXL3 DDX6 SLC25A32 SACK1B NCAPH FOXK2 INCENP ZNF529 ARL14EP SKIL ZNF696 THNSL1 ATAD5 ZNF329 NUFIP1 OGFR RANBP10 ZNF142 GDF15 TNFRSF8 ING3 IRF8 DACT2 C6orf47 KLHL24 SLC22A23 C17orf67 BCAR1 PUM2 BICD2 ZBTB38 SYNPO2 RUNX1T1 TET2 ZNF281 C2orf69 NLGN4X ATOSB ARRDC4 ZNF415 CSTF1 UVRAG ZDHHC14 TMEM115 HTR1D IGHMBP2 TLK2 RIOK1 ADRB2 RANBP6 VTI1A DYNC1LI1 PCDH18 ZNF628 TRIM11 AMER1 TTF1 ZNF845 ARID1A KIF27 NPY1R IRX5 ZNF235 SENP5 POP1 TASOR2 INAVA DDX59 THAP11 TMEM37 CDKL5 TTC5 CCNT2 CELF1 CLP1 SETX NCEH1 FBXO30 LUZP1 MGA RFX3 TMEM108 KLF12 ASPHD2 SAMD8 FAM20C RAPGEF5 PNRC1 DGKE ITSN2 ADNP2 CCDC15 CEBPD PRICKLE2 PYGO2 ELAC1 NOS1AP LCOR ZNF829 ZNF525 HOMER1 THAP6 ZNF671 ZNF84 ARHGEF3 HERPUD2 DTX3L JAZF1 SNPH USP46 ZNF708 DIP2B ELL ERCC4 ZNF649 STBD1 PIP5K1B RBM27 PDCL ZNF507 ZNF528 PHAF1 NIFK PHF23 FANCE PRDM4 TIGD7 VCPKMT ZNF221 TLCD5 EED FAM217B RUMY2 TADA1 UBOX5 FBXO11 HRH2 PHETA1 PURA HELQ UHMK1 ZNF763 ZFP82 DENND6A IL21R POGK ZNF766 SMURF1 ZXDC RAB11FIP4 SIMC1 ZNF23 CCDC112 RBM22 ZFX FZD7 FBXL4 FRYL ZNF275 FAM220A TOB1 CEBPA CRTC3 EAF1 PNMA8B RIGI PLAG1 HEATR6 MTPAP CREB1 ZNF136 NAV1 ZNF273 DET1 THAP2 AASDH MTMR4 NXT1 RBAK SLC16A9 ZNF594 GON4L RBM26 MFAP3L OR2A25 CILK1 ADGRL2 SESN3 CCDC71L GPBP1L1 PDE4D ZNF776 GTPBP4 TNFRSF11A PHC3 CDKN2AIP ARMC7 ZDBF2 MLLT10 BLOC1S4 KMT2E BLZF1 TERF2 MALT1 DYRK3 ZNF701 LYSMD3 FBXL7 SLC30A1 CHD2 MMS22L MBNL3 INO80D DUSP5 SLC34A2 GPATCH3 ZNF549 AFG2B ESRRA SMCR8 ZNF827 ZNF287 ARL4A PPP1R3B STOX1 IRF2BP1 MAD1L1 ZNF250 ARHGAP25 FAM13A HS3ST3B1 MAFF BRD1 SMURF2 TSSC4 FBXL17 MICAL3 SOS1 METTL4 KLHL9 PPP1R13B RNF40 RMI1 PHF21A METTL16 ZHX1 HILPDA FSD1L BRINP1 RASL11B ARHGEF5 ZBTB8A SHISA3 SLC5A10 ZNF543 ZNF790 FOXL2 KIF13A ZNF490 SWSAP1 RSPRY1 NUAK1 ZNF587 PRMT2IP SMYD4 NUTM2D ZNF726 GPR19 ZBTB8B EDC3 LTV1 KANSL2 FCHSD2 BAG4 C5orf34 DBR1 BATF2 SOX4 CACUL1 DNAJC16 ZNF70 SETDB1 GNAI1 AP4E1 PHLPP2 ASAP2 INO80 C3orf70 BTAF1 MAP1S SYNJ1 CNEP1R1 CDK17 PGBD1 ZFP14 TRERF1 CRKL MYO9A USP38 CEP85 CDC27 TIGAR RIMS2 ADAT2 ZBTB44 CEBPB RNF113A SOCS3 CASP7 EIF4ENIF1 KATNAL1 EVI5 EVA1C NR1D1 ZBTB2 DENND4C IER3IP1 EPHA4 ARHGEF35 SLF2 NUP58 PLCL2 RPP14 ZNF648 LRCH1 IKZF4 CCDC186 AREL1 ZFP69B BBS12 UBIAD1 C21orf91 MAP2K4 KLHL18 PPTC7 FHIP2A PAF1 TRIM33 HAUS6 NBEA GPATCH11 MAGI3 IPMK SLC25A44 ZNF143 FUT9 LEO1 ACTR8 TMEM223 NFYA THBS1 PHETA2 PARP8 YRDC KANSL1L KLF7 DNAJC14 DAGLA ANKRD50 B4GALT6 FAM168A WDR5B STAMBPL1 TEX2 POGZ PIKFYVE HES1 NR1D2 SENP8 GAB2 ZNF189 PPP1R9A KLHL25 KCNB1 ZNF677 ITPRIPL2 ZMYM5 GCNT2 UTP14C SLITRK5 HFM1 ANKRD34B HAUS8 DCUN1D3 ETAA1 ZNF462 ZNF92 TMEM39A NUP62 DEPDC7 SLC25A12 FIGN ZNF284 ZIC3 ZNF81 EXOG RPRD2 HDIP1 TRMT10C ZNF853 PHACTR1 GPHN ZNF473 RFX7 KLHL8 ZNF398 NDC80 ZNF808 ARID4B TAF3 MRTFB RO60 ZNF12 NRIP1 PURB SLC38A2 WDR43 ZC3H6 CCDC141 SMAD3 CTTNBP2 SYNDIG1 ZNF614 ZNF212 RPS6KA3 NDUFAF5 GCC1 DSTYK MBD4 ZSCAN29 BNC2 QTRT2 PRMT9 ZNF470 UFSP1 RAD18 POLK ACTRT3 CDON KCNJ11 LIFR CLSPN CYRIA RTKN2 ALKBH8 OXTR EPHB3 CCSER2 SEC24B ZFAND5 SNAI2 MOSPD2 LNX2 EPHA7 ZZZ3 CAMLG GIT2 EGR1 LRFN3 SP5 FIZ1 PPP4R2 LATS1 TOR4A KBTBD8 NOP2 LATS2 ZNF521 GCLC GNA13 ERRFI1 ZNF317 C11orf68 FANCF ITPRID2 MED12L USP3 PDS5A POLH CASP2 JKAMP ERC2 PTGFRN NCOA6 ZNF35 SUV39H1 CCDC121 ZNRF3 AHR ZNF254 RANBP9 LCLAT1 TECPR2 CEP192 ZSCAN23 ELF1 PIK3CA ZBTB3 MAST2 SLITRK4 IFNLR1 FBXO38 EEIG2 PRKAA1 RNASEL SLITRK3 MOSMO RORA KAT6B RASGRP1 ZNF615 ZNF239 VENTX CCDC138 NAB2 THAP3 COG2 SLC10A7 KCTD9 TRIB1 LPAR1 EFNB2 FRAT2 FNIP1 PLEKHA2 TMEM140 TMEM131L NOL4 MAP7D3 PLEKHM1 EPM2AIP1 ENC1 TSC1 PRR15 ZNF778 MBOAT2 SUOX STK17A CNOT6 KDM7A FAM76B PTPDC1 KIAA1958 PPP1R15A BMPR2 APC MYBL1 ZNF622 CSNK1G1 ZNF236 INTS12 SBSPON TSHZ3 ZNF654 LDLR ZNF350 CSGALNACT2 ZNF652 ZNF468 ZNF627 LHX6 ESF1 ROCK2 PIGC ZSCAN9 TAF5L MAP3K8 DDIAS CCDC88C ZBTB21 CCDC59 POU2F1 RND3 AKIRIN2 MIMS1 ZNF17 ARL5B CDK13 SNX27 C1orf116 WWTR1 RXYLT1 MTERF1 BTBD3 CCDC32 VRTN CEP57L1 DNAAF2 ZNF552 MIEF2 DOP1A MPHOSPH8 ZNF852 NAT1 NF2 IRF1 ZNF354C VANGL1 ZNF500 ZNF844 ZNF234 MTHFR SOX7 FBXO33 ETV6 YPEL2 TNFSF11 TNKS2 CEP120 NKIRAS1 FAM169A PNPLA8 TMEM74 ZBTB18 HPDL CDYL TCF4 TOX CTDSPL2 USP30 UQCC4 POLR1F GMEB2 GDPD1 ZNF506 CNIH3 FAM110D PIK3R4 ARMCX5 HAS3 ASXL1 TNRC6B BTG1 AFF4 IFNAR1 ZFYVE26 GAS2L3 RABGEF1 PHF3 SATB2 ADGRL3 EPC1 KDM5A ZIK1 CXXC4 ZNF449 GPR75 NR2C2 UBTD2 GTF3C4 TMEM267 ATAD2 USP13 NET1 ZMYND8 GAN TGFBRAP1 SIRT1 SNX9 GRB7 GPATCH2 AR CEP68 PI4K2A BICRAL OTX2 PDS5B RNF168 UNC5D KIF18A TENT4B ZNF544 ZBTB26 ASB6 CHD6 RICTOR FAAP24 FGF19 KLHL11 NOA1 ILDR1 TRAF6 FGD6 ESRRG ETV1 SENP2 MRAS SP3 GLCCI1 NF1 MYD88 COX19 ZNHIT6 F3 APLF ZFC3H1 RBM47 SAMD12 NEFH ZNF98 IPPK NUTM2A TTC9 CDR2 FOXA3 TSSK6 SRC DCAF16 CEP97 PTCHD1 TOMM70 GEN1 ZNF680 NR3C1 PRICKLE1 PNMA3 INSIG2 BCDIN3D ZNF595 CNKSR2 TMCC1 MRPL44 MAU2 ZNF699 DENND4A ZNF57 NFXL1 TRIM6 VPS18 TULP4 IKZF5 CREB3L2 WDR20 REV1 DDX10 MYLIP MFAP3 FGD4 SOCS4 GLIS2 ZNF681 ZNF700 ING2 LHFPL2 CCDC110 GOPC DIXDC1 CSRNP3 XYLT1 ITPRIPL1 ZSCAN12 ZNF311 LRRC8B LIN54 UBE2W BORA CHAC1 CEP128 EXOSC9 RIPK4 MED7 NDST2 CDC14A DIDO1 USP51 CEP44 KCNE3 POLE3 DAB2 WDR53 LIN9 BBS10 ZYG11B SPATA2L ZUP1 LIG4 RAB22A KCND2 PEAK1 MYB INTS2 RIOK2 ZNF3 MEGF9 MTERF2 FASTKD3 TLCD3A ZNF559 DLC1 FOXO6 SERTAD1 PLCD4 RBBP5 HIPK3 SSX2IP MCL1 TRIM27 ZNF225 HAUS3 SIN3A CRY2 STRN3 NUFIP2 ZNF746 KLF3 QRICH1 PURG ZNF416 SPIN2A PIGM CSF1 ZNF830 CHST3 PRRG4 ITPR1 ARHGEF7 VMA12 GRPEL2 USP6 ZFP1 SASH1 TRIM62 XBP1 PLEKHG1 NSUN3 CNOT2 FOXJ3 URB2 FOXN3 KIF21B RAB39A TMEM11 ZNF574 CDT1 C1orf226 PELI2 PAN3 KIF16B TBC1D9 PIBF1 TXLNA CENPC RREB1 TRIP11 FOXO1 LYPD6 EPN3 PHACTR4 ESPNL MTMR12 ZNF140 CLK4 HYCC2 PBX3 THAP7 FBXO8 C12orf60 NAA25 SGO1 ASB7 DNAJA2 LIMD1 DAZAP2 RARA IQSEC1 ZBTB6 LMTK2 ZNF670 ZNF432 KCNA3 MYOZ3 FLCN UTP25 ZNF608 RGS17 NELFA PAFAH1B1 ZNF385A ZBED1 SIX4 MAP3K2 HELB ZNF737 RTKN RNF214 INTS6 MBNL1 GPSM2 MPHOSPH10 MOCS3 PPARGC1A C2CD2 GPATCH1 ZBTB39 MTUS1 PLEKHG3 ZNF483 TNFRSF10D GADD45G LRAT C1orf74 DBF4 MSANTD4 QSER1 EDRF1 ZNF709 PPP1R8 PPM1A POLQ ADIPOR2 ZNF605 GSE1 MACIR EIF1AD GNPDA2 CFL2 TMEM169 RSBN1 UTP3 ATXN1 FHDC1 ZKSCAN8 CDK8 CD58 ZNF672 BLM SPSB2 CALN1 ZNF519 ETV3 LRRC55 BCL10 TOPORS IRAK3 C10orf88 THAP5 DUSP2 DDX31 PNRC2 SLC2A4 DUSP7 LRRTM4 BAZ1A CHRNB2 ZNF286A ABTB3 UST ZNF345 MTHFSD PTP4A1 ZNF226 N4BP1 SENP1 SHCBP1 ZNF318 AMD1 CUX2 TAPT1 ZNF582 KCNMB3 HS6ST1 RASSF2 TFAP2C TNFRSF1A ERCC6L2 DCAF6 ALG11 NSRP1 CCDC66 B3GNT5 PCED1B ZNF24 UGCG ZNF320 BACH1 ZNF223 LRP6 CRAMP1 NFATC3 MAFK THAP10 POLR1C JMJD1C RNF24 AXIN1 ALKBH5 MED13 SPRY1 ZNF618 SERTAD2 METTL8 GKAP1 USP12 ZNF112 CHSY3 EPB41L4B C8orf76 PABPC4L FAM117A TMEM121B COIL KLHDC7A SPIRE1 FEM1C UMPS ZNF527 CARMIL1 NPAT ZBTB41 FYCO1 MTERF3 PLAGL2 PPFIA1 ZNF567 ZNF41 ZC2HC1C GPR63 ZSCAN22 NCOA3 SLA FZD2 ZNF420 E2F6 RABIF EP300 COG8 ZNF292 LYRM2 ZNF343 POLR1G CHAC2 KLF6 SNX16 MCPH1 FNIP2 DUSP1 RAB40C BCL6B USP2 GPR180 ERCC6L ZNF485 ZNF665 DGCR8 CPEB4 ARID4A TOE1 USP25 KLHL15 SIPA1L3 RNF34 ZBTB37 ZNF711 TENT4A KIAA1586 ARL13B ARL4D WNK3 KIAA0825 BORCS6 SHANK2 KBTBD6 SYDE2 TMEM229A MICU3 RAB39B ABHD6 TMEM161B TIPARP HMGXB4 GOSR1 SBNO1 PRR3 GTF2A1 CREBRF TIFA IP6K2 MACO1 DYRK2 ZNF263 ZNF407 PHAX FZD9 GJC1 ZNF793 DCLRE1A PDZD2 TBCEL ZNF639 SBNO2 TUFT1 RPRD1B LONRF1 SUZ12 SPAST SMG8 DUSP16 TIGD6 NCOA7 FRS2 ZNF18 SNAI3 PEX12 HSF2 PRPF4 SPRYD3 MAP4K3 ZNF587B HPS6 C5orf24 SLC16A14 POLR3A ZNF451 CCDC126 ZNF675 CSPP1 CDC7 FAM193A JAKMIP2 MYNN PAPOLG PPM1H ZNF419 SRPK2 FBXW7 ZMYND19 STARD8 MED31 ZNF565 FERRY3 OSBPL11 FBXO16 SART3 FOXJ1 CBX2 TRIM24 NAF1 GRAMD2B RAD54B ZNF260 KIAA0753 EYA1 RAB11FIP2 GID4 PAQR4 RASA1 MDM2 MTF1 ZBTB7B CDCA7 SOX8 ZSCAN31 MORC2 TADA2B JCAD TUBD1 MB21D2 KCNC4 ZNF782 ATL2 NECAP1 ZNF850 PHYHIPL TENM2 ZNF772 TUT1 PRKCQ RAB32 JAG1 PCMTD1 ZNF813 ZFP90 MTSS1 RBBP6 RBL1 ATXN7L2 LARP4B GBX2 SFMBT1 SPRED1 SMIM13 ZNF510 ZNF585B PITPNC1 MED1 ITGB8 ZNF621 ATP6V1B2 SP8 BNIP2 NRBF2 NIPBL MAT2B RPP38 ZKSCAN4 SCAPER ZNF554 AKAP1 BET1L ZNF492 MFSD6 GAB1 STXBP5 TMF1 KCNH8 AKAP10 DCUN1D4 PHLPP1 BOLA1 FBXO28 TMEM138 IFIT5 RAPGEF2 AFTPH ZNF302 TRIM59 KAT6A AAK1 ESS2 FKBP15 GMEB1 CCP110 AVL9 MMACHC ELF2 ZNF668 C2orf42 MARVELD2 PEX5L IRF4 BCL9 AGGF1 TRIM35 VIRMA TBC1D31 PARP11 DDIT3 ACVR2A FANCM SP1 WEE1 SOX13 TIAM2 RNF2 OBI1 BANP ST3GAL1 MIER3 BRCA2 ZCCHC8 ZNF28 KCNG3 BLOC1S3 SEPSECS C18orf54 ADPRM ELP3 TFB2M MAK16 UBR3 GFOD2 SAYSD1 ZC3H12C STON1 ZNF214 NCOA5 SETDB2 PPP1R15B ARIH1 TAOK1 LIPT1 LNPK ZNF557 LIAT1 PSD3 C15orf62 LPAR3 ZNF484 LIPT2 GPR161 EEPD1 SORBS1 AAR2 PSMD5 AMMECR1L YTHDF3 PRIMA1 CCNT1 HEXIM1 SCAF8 ZNF324B ZNF202 FBXO42 SIRT4 TMEM70 ZNF561 TIMM29 KCNK1 EEIG1 SOCS5 KANK1 MEF2A TMEM185B MNT SLAIN2 ZSWIM3 AHCTF1 ZKSCAN1 USP37 ZNF860 MAGEE1 DCP1A WAPL WBP4 HYLS1 RAD54L2 PLEKHO2 SNIP1 SLC4A1AP ABHD17B SRGAP1 ZFP64 ZNF227 TAF8 DCUN1D1 RIPK2 CNTRL GTPBP10 HDHD3 CPEB3 TGS1 GRAMD1B MIS12 BAMBI PDIK1L STRN B3GALT5 GORASP2 CDK12 DDX20 DCAF10 ZNF710 SPRTN TGIF2 ZNF791 YTHDF2 SH2D3C MBD5 CCDC93 KMT2C MED6 USP6NL AMIGO2 ADAMTS4 CHIC1 PABPC5 MSL1 WDR89 NHSL2 SP4 PLEKHA5 ARHGEF11 CDS1 ZNF501 SETD2 SPIN2B SPTY2D1 PIAS1 MGAT2 CEP350 HOMEZ ZBTB22 ANO5 SPATA7 ZKSCAN5 ZNF362 DNMBP RPS6KC1 ZNF841 BMPR1A ZNF569 KBTBD4 SLC25A25 ISCA2 VPS54 GASK1A TRIM32 ZNF571 PDP2 NUP98 ARMC5 RBMS3 MKLN1 ATXN1L ITPKC TLK1 SLC35E4 ZNF124 ERI1 ZNF862 ZNF493 SPRED2 ZNF891 RMND1 NR5A2 TACC2 NOAZFP PWWP2A TSTD2 ZNF568 RHOG AEN USP42 KICS2 OR2A4 TYW1 CXorf38 ZNF747 TBCCD1 FAM222A BEND4 ACVR2B FBXO10 CEP55 CHD9 ZNF285 GRHL3 MLX ZNF530 TRIB2 WDR37 CIPC CMTR2 ICOSLG VAV3 BRCA1 PDGFA KDM2B ZNF684 ASB1 ATAD2B PRRG1 AFF1 IFT54 ZNF583 KDF1 TEX19 PRDM15 UBE2O RRP8 FGFR2 DNAJC27 NCOA2 MLLT3 ITPKB BRAF JAGN1 FZD1 PTRH2 ADCYAP1R1 ZNF10 RAB33B MIA2 ZBTB40 PLCH1 LRRC8E RASGEF1B ZNF91 RDH14 WDR36 PABIR1 ZNF730 ST6GAL2 NXPH2 RNF146 P2RY1 WIPF2 CLOCK GPR21 QNG1 IFNGR1 RASD2 DLG3 SLC16A13 YDJC ARMC8 MYCL ZBTB1 ERVMER34-1 HS3ST5 MPPED2 ZNF233 TMEM170A TNFAIP8 ZFY PROB1 BTBD8 EIF2AK3 E2F8 DNAJC28 OXR1 BTG2 TEC ZNF502 MLH3 ZNF551 TRIM2 USPL1 SLC30A7 SAC3D1 PPP3CC B3GNT8 SLC45A1 PLEKHH3 RNF103 KLF15 ALG10 POLR1B NAPEPLD CDCA2
Column: mmc5.xlsx-Sheet1-gene_symbol
Caption: have a shift in these two parameters compared with unchanged RNAs (Figure S2C and **Table S4**)  Table S4. RNA-Seq Analysis: NMD Features of Stabilized and Destabilized Transcripts in siUPF1-Treated Cells, Related to Figure 2

Genes (2181): ZNF549 USP42 SH2D3C PPM1A WDR47 TASOR2 PHLPP1 CXorf38 VTI1A PPP1R26 DYRK2 ZNF845 CEP152 OTX2 IFIT5 ST6GAL2 TMEM11 WDR20 TRIM59 ZNF28 UBE2G1 TNRC6A NSRP1 ANKRD13C SLITRK3 RAB33A POLE3 MARK1 FANCE CSGALNACT2 ARID4B ZNF675 ZNF433 ZFP69 NFRKB SETX ZBED4 CCDC32 KDF1 BEND4 COX19 TNFSF9 ZNF609 DGCR8 BLOC1S4 TAF8 RUMY1 IL17RD C1orf74 ENPP5 BTBD3 MTUS1 SLC35E4 TMEM170A HAUS8 GCNT2 PIAS1 IBA57 PPP1R13B GDPD1 CCDC141 LIN54 ELAVL2 TGIF2 PARD6B SIPA1L3 GLIS2 FBXO28 KIAA1549 KIAA1958 SEPSECS ACVR2A RESF1 SHCBP1 PLAG1 ADNP SRSF12 FRAT2 NUFIP1 TMEM70 SCYL3 ZNF124 E2F6 TOX FAM217B BCAR1 FRS2 USP16 ZNF791 APC ZNF449 ZBTB37 CAMLG ZBTB2 CUX2 HRH2 PSD3 TASOR NFYA C1orf216 VPS18 RMND1 ZNF486 TET1 PDE12 POLR1F HEY2 GJA4 ATG14 PPP1R9A KCNK1 NXPH2 ZNF234 TTF1 ICOSLG RAB23 RAB22A GTPBP10 BRF1 CNKSR2 DEPDC5 WDR53 GADD45A REPIN1 TRIM24 CHMP7 RHOG USP38 CTDSPL2 NIPA1 YRDC NIFK AVL9 TSTD2 LRP6 ATXN1 MTF1 MCPH1 FSD1L DNAJC28 ZNF407 VCPKMT AFTPH ZNF90 SYNPO2 IRF8 SYNDIG1 SLC4A1AP E2F3 PTGR3 PHF2 ZIK1 PURG CRKL MORC2 MBNL1 SNAI3 IRF1 C1orf226 FGD4 UST SMCR8 GABPB1 TAOK3 WDR36 CLOCK EAF1 ITCH CSPP1 FAM110D KIF18A PDPK1 CHIC2 CCDC186 TUBD1 BMPR2 ZNF473 STXBP5 ZNF350 FOXJ1 ZNF92 TMEM121B SERTAD1 LHX6 PTRH2 TBCEL POLR1B SATB2 TTC9 TIPARP C19orf73 ZNF439 SKIL ERI1 CHD9 CNIH3 ZNF417 MAGI3 FIZ1 ZSCAN12 TLK1 GPR63 FLRT3 PARP8 ZNF485 ZNHIT6 CCDC87 PRRC1 ZNF765 ZNF668 KATNAL1 KLHDC10 MOB3C ASTE1 TAPT1 NEU3 CCNG2 ZMYND19 DUSP2 CNOT6L CMTR2 PRIMA1 SOWAHD PAQR4 CCDC174 ZNF581 NUP153 PTCHD1 TFB2M RAB39B USP12 ING3 PHAX TOE1 MAGEE1 NAV1 ZNF141 SYT4 MAFK JAG1 FASTKD5 ADGRL2 ARID5A SPOP FAM110A ENC1 RBM47 ZNF561 SMURF1 CASD1 ZC3H6 LZTS1 CHIC1 ARL14EP GBX2 ZNF619 PIKFYVE RFX7 SUFU ACVR1 KLF11 CASP7 ZNF852 F3 ZNF790 HEXIM1 OR2A25 ZNF133 USP25 USP47 BAG5 ZNF3 CALN1 TENT4B USP3 MIA2 SPRY1 ZNF777 ZNF232 MLLT3 CSTF2T ZSWIM3 MRPL46 SCAPER B3GALT6 YDJC WDR43 MFSD6 ZNF143 SDHAF1 KANSL2 TRERF1 THAP5 MAP2K4 NEDD9 ZKSCAN5 EDRF1 RNF19A KCNE3 CLP1 PPP2R3A RASSF2 INSIG2 ZSCAN31 ZNF385A ESRRA ZNF212 DNAAF2 SNIP1 EXOC8 ZNF324B C8orf76 RNF24 EFNB2 PDE4D CREBRF ZNF699 TOB1 POLR3A ZNF844 STAMBPL1 RTKN2 FLCN ZHX1 TIAM2 RBM33 ZNF180 RAB39A USP36 PPP1R10 TMEM138 ZBTB8A NCAPH B4GALT6 QSER1 POGZ UBE2O DET1 ZNF615 TRAF6 ZNF57 GEMIN6 ZNF84 EIF1AD UQCC4 HEXIM2 FBXO11 PRKCQ R3HCC1L NFX1 FNDC3B SLC25A44 TBCCD1 LYPD6 ZNF286A SUV39H1 ABHD6 ATAD2 ZFP62 GLCCI1 IKZF2 FUT2 NR3C1 HOMER1 ZNF618 MYB PHACTR4 ASAP1 JCAD EPC1 LIN7C KCNG3 MEGF9 INTS12 IRF2BP1 PNMA8B ZFP91 POGK CDC14A SAP130 ZBTB45 ZNF571 HS3ST3B1 ERBIN MAML3 ZNF17 MALT1 SOCS4 ZBTB1 SOCS1 FBXO30 RUMY2 LURAP1 ATP8B1 PDZRN3 TRMT10C ZNF501 CEP350 SPRTN SPIRE1 NAPEPLD SLC16A12 FAM53B ABHD17B ZNF362 CKAP2L RAB33B ARHGAP25 PEX5L MSANTD4 RSF1 IRF2 GTF2IRD1 TOPBP1 TRIM62 NOS1AP PIK3CB EPHA4 CCDC12 POLH BRCA1 MED7 TMEM169 CD58 C11orf68 ZNF446 HPDL MAD1L1 RBM27 USP30 SLAIN2 RGS7BP RC3H1 PHF3 KLHL18 BRAF CREB3L2 ZSCAN20 ZNF253 GPR180 FRYL METTL14 ZNF142 ELL PHC3 PEX11A B3GNT5 EED EPN3 SLC25A12 MAST2 AKAP1 DUSP7 RAPGEF5 ITPRID2 ZNF628 PIGA IREB2 EEIG2 ZNF585B CALCRL DDX10 DDX6 PHF21A HTR1D RBM12B TAF5L SPRED1 XBP1 RAD18 TNFSF11 MPPED2 PGRMC2 CSTF1 RIMS2 ZBTB33 ELMO2 MISO1 TBC1D14 IFT54 CHD2 HMGXB4 FBXO38 RAB36 ZNF18 ESPNL TRIM11 ZNF654 DCLRE1A HAUS3 UTP23 PEAK1 TRIB2 DCAF10 PTCH1 CEBPG KAT6A DNAJC27 TADA1 HIPK3 MYBL1 FOXN3 NFKBIA FBXW11 CDKAL1 HK2 CDS1 CDCA4 THAP1 PHLPP2 FOXA3 ZNF284 ZNF320 ASH1L VRTN NHLRC2 ZNF780B MAT2B GID4 NUTM2D TRIM2 TBP ZSCAN9 UBL3 THAP7 NHSL1 ASB7 WDR33 ALG10 PYGO2 ZNF527 DBR1 BAMBI FBXO42 CDCA2 ARID4A USP1 MOSMO CYRIA ACBD3 PRDM14 LMTK2 LONRF1 SLC19A2 ARHGEF10L DENND6A ZBTB11 HIVEP1 SLITRK5 ZNF211 GKAP1 CEP97 ZNF227 ZFP82 DTX4 KIAA0753 UBE3A SENP2 UBAP1 ARMC8 ZNF614 CXCL3 TTC5 ZNF354C FAM117A BBS10 SACK1B RIGI ALKBH8 OR2A4 DGKE PUM2 FAM168A RSBN1 ARC DNAJB12 ZNF862 IFNAR1 TOMM70 KLF12 SART3 POU2F1 SCAI ZNF354A SHOC2 FAHD1 NECAP1 MYNN BLM KLF6 SMG8 ZSCAN29 RIOK1 PAF1 RPRD1B COG8 DNAJC14 OGFR KCND2 ZNF726 ZNF221 FAM20C ZNF670 KMT2C GTF2E1 TNRC6C GPHN CDON LCLAT1 E2F8 ZMYM5 FBXO45 ZZZ3 LRRC8B ZNF254 FANCF SCAF8 LRIG2 PABPC4L TBK1 ZNF275 BAG4 PURB GLI2 PDS5A ZDHHC14 ZNF236 TANC1 JKAMP FAM222A ZNF189 RAPH1 RRP1B CCDC110 KIAA0232 TUT1 ATF7IP WWTR1 ZNF70 TECPR2 PBX3 PDGFA MTHFSD WBP4 NPY1R SIRT4 MICU3 FKBP15 MIER3 FAM124A ZNF782 ZNF652 AR FCHSD2 UBE2W ONECUT2 CIPC TYW2 ZBTB3 CEP57L1 CTTNBP2 STAM2 ZNF416 ZNF317 HERPUD1 N4BP1 ZBTB35 RASGRP1 ZNF597 NHLH2 ZBTB43 ZNF557 ZNF98 PUS3 CDT1 ZNF484 ZNF763 ZNF233 RETREG3 SENP1 MIER1 CENPB RMP64 RNF139 MTRFR E2F7 DCAF6 PRR3 ARHGEF5 ZNF202 BOLA1 ZNF784 DYRK1A SLC30A1 AMMECR1L MED6 CIRSR GRHL1 SLC45A1 DNAJC16 ZNF665 ZNF639 OPA3 NSD3 ZNF521 RNF113A MTX3 HPS6 MICAL3 TOGARAM1 OXSM HERPUD2 MTERF1 LIN9 CCP110 SSX2IP VAV3 ZNF778 ANKRD34B CNOT12 STIL CCDC71L GOSR1 ARL4D DLX6 BACH1 ATOSB RO60 UBASH3B JMY MACO1 LIMD1 INTS2 INIP MBD4 CARMIL1 SNX33 BEND3 RBM26 PAPOLG CHAC1 ZBTB38 ZMYND8 CDK8 TNKS2 PLCH1 TIGAR COA7 SLC35D1 PHETA1 LIFR INO80 ERCC4 GOLGA2 ZNF101 STAM AFF4 TEFM CCNT1 KCNC4 CSNK1G3 BLZF1 LATS2 ITPR1 ZNF506 SIX4 LTV1 AKAP8 RNF122 NPY5R MCM10 ZNF451 THBS1 TUFT1 ZNF81 TTC33 ZNF891 ETV1 RBBP6 SLC38A2 CSNK1G1 CYB561D1 PRDM15 LYSMD1 BTG1 CHSY3 GEMIN4 SGO1 RASD2 EVI5 IFNLR1 ZNF493 SPATA7 GPATCH2 TRPC4 LRRC8C SLC25A30 SAMD12 DEDD2 ZFC3H1 HIF1AN EPB41L4B NF2 FBXL7 RAPGEF2 PHETA2 HILPDA PLEKHH3 AFG2B PRDM4 ADPRM MYLIP SOX8 PLAGL2 ZXDC CCDC66 CEP85 KCNB1 NR1D1 ZNF595 HJURP RABGAP1 BHLHE40 TCF20 MARVELD3 GPATCH2L TLCD4 ATE1 PRRG4 ZNF562 SOX13 ANKRD49 FZD1 KAT14 HSD17B1 RNF40 RAB19 INTS6 ALKBH5 TMOD2 ZNF30 MYD88 ATP7A TENM2 LNX2 ZNF678 UHMK1 PIK3R4 KIF27 SLC25A32 NAT1 DDIT3 INO80D SRPK2 RORA CLK4 DUSP1 ZCCHC8 SLC26A2 ZNF281 BSN ZNF548 CNOT6 ENTPD7 NCEH1 RP9 TSPYL5 GJC1 PRICKLE2 ZNF329 ARL13B METTL16 ARID2 GPR75 ZNF24 SLC22A23 GSPT2 PNPLA8 USP51 GRHL3 DCUN1D4 ELF2 B3GNT8 ZNRF3 LIPT1 AKAP11 ZBED6 ZNF528 BRD1 ZBTB4 UBR3 CCDC15 GRAMD1B ZC2HC1C LHFPL2 ZNF136 CHD8 ZNF239 STK4 HYLS1 TTPAL DDX31 FGD6 C3orf70 SOX7 RNF217 ARHGEF2 KLF7 ZC3H10 RAB11FIP2 ISCA2 NPAT ZNF507 FAM169A ZNF343 NCOA6 KLHL9 CPEB4 PCDH18 TNFRSF1A POC5 ADNP2 BMPR1A RPRD2 FGF19 MAP7D3 CITED2 PPM1D PPARGC1B PTP4A1 CDKN2AIP AAR2 AKIRIN2 AHCTF1 OSBP EEPD1 HELB ZNF568 SLF1 PALS2 PELI2 CPEB3 POLD3 DDHD1 ZNF587 OBI1 BCL10 MDM2 KCNH8 MOB3B LNPK ZNF608 ETAA1 GPRASP2 XYLT1 URB2 HDHD3 VPS54 PNRC2 CDR2 NELFA SYT1 MBIP GPR19 ZNF157 BRWD1 ZNF302 WDR89 FHIP1B FBXW2 ANKRD16 CDK13 TCEAL1 PPFIA1 DCUN1D1 TANC2 RAB32 NIPBL TAF5 CRAMP1 C15orf62 SLC10A7 RMI1 LPAR3 GNPDA2 REV3L TMF1 ATXN7 RSBN1L PHACTR1 VIRMA EPHB3 FBXL3 ZNF181 STBD1 JADE1 GDF15 DOP1A ZKSCAN8 FOXL2 PI4K2A MBD5 CLDN1 MBLAC2 CCDC77 MTF2 ERRFI1 ZNF483 DBF4 GRHL2 ZNF576 SBNO1 ZSCAN22 ZMYM6 FUT4 TET2 ZNF677 SLC24A2 LRCH3 MRAS CFL2 ASB6 ZNF808 FADD RNASEL MOSPD2 RPS6KC1 EYA1 MTMR4 DCP1A ZIC2 LEO1 KAT6B BET1L LRAT AREL1 RASAL2 DLG3 MED12L ZNF672 ZFP14 JAZF1 C21orf91 ETV5 ZFY ASXL1 LIPT2 RASL11B TOPORS IRX2 ZNF569 PPTC7 KPNA5 STK38 NUP58 FBXO33 MLX FBXW7 KLF3 DDIAS FERRY3 KBTBD6 ZNF830 SFR1 BNC2 ZNF772 LYSMD3 MFAP3 TMEM131L C1orf116 CLK1 TERF2 EPHA7 WDCP SWSAP1 SP8 ZNF829 PRPF4 ITPKB KDM4D MGAT2 WIPF2 EPM2AIP1 GPATCH1 GTF2B TBCC MTERF2 EIF2AK3 LRRC55 ZNF426 HEATR6 C5orf34 RGS17 KMT2E ADIPOR2 NFATC3 QNG1 ZNF397 ITGB8 POLK ACVR2B IER3IP1 HS2ST1 ZMYM1 MTSS1 SASH1 ZNF605 NAB2 MPHOSPH8 BLOC1S3 DLX5 KDM7A RIOK2 GCC1 CCDC138 PLEKHM1 KBTBD4 TSLIG2 NOA1 GRPEL2 PRMT2IP ALX1 GCNT1 TMEM267 CACUL1 ZNF551 SIRT1 MASTL UGCG NRDE2 USP37 TLK2 LDLR TNFAIP8 UBOX5 USP6NL KDM5A JMJD6 PPP1R12A UTP3 TBC1D9 RABGEF1 RASGEF1B FHIP2A ZNF620 TACC2 LIG4 TP53INP1 ZKSCAN1 SENP8 SASS6 IP6K2 SP4 MIS12 RANBP6 GTF3C4 GAN ZFX PLCD4 MOB1B UMPS COG2 CREB1 MRFAP1L1 SLF2 CCNJL THAP10 ADAT3 PPARGC1A ADAMTS4 RIPK2 SRC PHAF1 ATAD2B WEE1 FUT8 RNF146 CEP55 NAA30 STRN3 VCPIP1 SPRED2 PIM3 AKAP13 LYRM2 TNFRSF10D FAM193A NRIP1 NUFIP2 RASL12 FAM171B FBXL17 ZNF627 HDX EDEM3 ZNF582 SFMBT2 BNIP2 CCDC126 TSSC4 CBLL1 PAFAH1B1 ZNF805 GCLC ZUP1 SGTB LRRTM4 GORASP2 PTGFRN RICTOR LGR4 YOD1 ABTB3 ZNF529 ZNF709 RBBP5 FUT9 TRAPPC2B FBXL14 AMD1 PKN2 ARMC7 ZNF574 PAN3 NR5A2 ITPRIPL2 NUP98 PBK OVOL1 ZNF649 NUP214 ZNF594 ING2 CEBPB SYDE2 PROSER2 TYW1 MTPAP RRP8 MRTFA ZNF860 NR1D2 ZNF566 CASP2 SLC30A7 NOL4 PDS5B RHPN2 TMEM86A ARID1B SIN3A MAFF LUZP1 TRAPPC10 WNT5A KCNN2 COIL USP2 RTKN B3GALT1 GASK1A NAA25 IQSEC1 NDUFAF5 ZNF182 SAC3D1 SP1 QRICH1 PLEKHO2 TMEM39A DUSP10 ELF1 AHR FBXO10 NSUN6 ZFP64 SOCS5 NEFH ZIC3 CDC37L1 KIF21B N4BP2L2 L3MBTL3 GNA13 MMACHC CEP85L RBM22 MAP10 RAP2B ZRANB1 TXLNA FAM13A LOC127814297 CRTC3 QRSL1 KANSL1L MRPL44 SECISBP2L IRF4 BATF2 HROB ZNF283 CHAC2 RTL10 SESN3 ARL5B GIT2 ASXL2 LARP4B ID3 ZNF432 MARVELD2 FAM76B SBSPON CCNJ TSC1 PALS1 MAP1S KLHL24 DUSP6 POLR1C MAP3K2 SORBS1 NUP62 PPP4R2 RFXAP DDIT4 YTHDF3 SUZ12 MAP4K3 MIOS OXR1 ZNF292 GOLPH3L AFF1 JAGN1 GAPVD1 WAPL KDM5B MARK2 FAAP24 ZNF155 SRFBP1 TAF1B ZNF625 STRIP1 ESRRG PABIR1 ZNF629 ZBTB34 TADA2B UBTD2 ARL4A RBL1 DCP1B ZNF273 FYCO1 SESN2 ARHGEF35 GADD45G TMTC2 ACTR8 RUNX1T1 C4orf46 ABCA1 DYRK3 PRICKLE1 ZNF470 RPS6KA3 SLC60A2 PIM1 CEP192 TIMM29 SFMBT1 BICRAL SHISA3 MTMR3 SETD2 THAP9 CHRNB2 KDM2B VANGL1 BTN2A2 PLEKHA5 SH3RF1 ZNF510 DCUN1D3 MUL1 NCOA3 ADCYAP1R1 REL PIK3R1 BRINP1 ZNF250 CCDC160 ITPKC CDK12 KDM8 REV1 TRMT5 ZNF583 USP46 NOP2 SMAD2 SLC16A9 ZDBF2 ZNF500 KCNMB3 ZNF708 ZBTB21 ITPRIPL1 MEF2D GFOD2 NBEA JRKL PMEPA1 USP43 PHYHIPL SACK1D FUT1 MED13 SNX16 WNK3 PRKAA1 ZNF35 SUOX SMYD4 NCOA5 PANX1 TNRC6B TMEM140 ZNF223 PRR15 ZNF684 CACNB2 ZNF16 TRUB1 PNRC1 TRIM6 ZNF287 PRMT9 NRBF2 NCKAP5L GPR161 PDZD8 HEYL RORB ZNF775 ZNF543 ASPHD2 OXTR IL21R GTPBP4 PABPC5 JMJD1C SAYSD1 DTX3L STOX1 RPP38 KCTD2 ADGRL3 ZNF737 FIP1L1 FZD2 KLHL28 FGF18 CXXC4 HES1 BTG2 METTL4 TRIM21 ESCO2 MAK16 P2RY1 ZNF711 BRIX1 PPP1R18 ZNF420 NDST2 THAP6 ZFP90 RABIF ZNF10 APBB2 MAU2 KIAA1328 CCDC59 PGBD1 GNE USPL1 POP1 TTC28 TMEM161B WDR5B TTBK2 BAZ1A ADAMTS1 CDYL RELCH AKAP10 ZNF700 SLC5A10 GPATCH3 ZNF37A FBXO16 ZNF468 ZNF492 CEBPA CCDC93 XRN1 PDP2 PLEKHG1 EP300 SNX9 ASAP2 ZNF587B PCED1B TMEM185B IRAK3 SOCS3 AXIN1 HSPA13 AGGF1 FAM43A UTP14C CEP295 ZNF214 FOXK2 ZNF827 MGA TLCD3A DDIT4L RREB1 ZNF140 SOS1 TUT7 BTAF1 STON1 PTPDC1 ZC3H12C METTL8 NXT1 ZNF324 TRIP11 ZNF710 ANAPC10 MLH3 SNAPC1 ZBTB24 EVA1C PPP1R3C KANSL1 SMAD4 AMER1 ZNF345 PPM1H TBC1D31 BAG3 STXBP5L PPP1R3B SLC2A4 ANO5 EXOSC9 KIAA1217 XRCC2 SPEN CSF1 OPHN1 QTRT2 RNF214 RNF34 MTMR12 ZNF544 IKZF4 NKIRAS1 UFSP1 YTHDF2 KCNJ11 SNPH RAD54L2 CSRNP3 RAPGEF6 YPEL2 ZNF764 PIP4K2A TMEM60 GIGYF2 CNST INAVA GOPC IFT70B ZNF398 TOR4A KIF2A ZNF226 PPP3CC IPMK CCNL1 PHF20L1 EIF4ENIF1 ZNF730 ZNF256 DOCK10 ZNF296 BCL6B ETV6 SMURF2 PNMA1 SBNO2 MACIR RARA SRGAP1 ASB8 FNDC3A PLEKHA2 PARP11 GAB1 PNMA3 DIPK2A DCAF16 PRRG1 FOXO3 CEP68 BTBD8 DENND1B DIXDC1 TRIB1 CNEP1R1 SLC34A2 ZNF565 MB21D2 METRNL LRCH1 RPAP2 TMEM37 CCSER2 ZNF429 ZNF34 RAD54B ADAT2 FBXO8 CCNT2 DNAJB9 BANP C2CD2 HAUS6 KIF18B TIGD6 THAP11 NFXL1 FOXO1 FNIP1 COX10 KLHDC7A ZNF766 ATXN7L2 ZNF696 TTN DHFR2 CDC7 ZNF624 DIP2B TSHZ3 PIK3CA KLF15 AASDH THAP2 CELF1 ATP6V1B2 AEBP2 RPP14 CTCF TAF3 TENT4A SLC16A13 MMS22L RHOH ALG2 CILK1 ZNF701 ZNF71 SNRNP35 ZSWIM1 RASA1 CWC22 RGMB RNF6 TIFA BORCS6 CEBPD TRIM32 TEC GSK3B ADRB2 RASA2 TMEM263 ZNF91 ZNF419 ZNF440 PCMTD1 MEF2A EGR1 ZFYVE26 LRRC8E SETDB2 SIMC1 ZSCAN23 TMCC1 ELP3 SPAST NAV2 STARD8 ZNF23 GRAMD2B JAKMIP2 OSGIN2 HELQ TERF2IP VMA12 PLCL2 TLR4 APLF PIBF1 ZBTB6 NET1 DTL LIN52 GMEB2 CNOT2 PIGC CEP120 NCOA7 SPTY2D1 CSRNP1 ARMCX5 DNAJA2 MED31 ZBTB40 FASTKD3 GAS2L3 MBOAT2 KANK1 IKZF5 MED21 ZFP1 SPATA2L C2orf69 PLK4 GEN1 FBXL4 IFNGR1 CDK17 THAP3 CBX4 TDRD3 RNF168 GNAI1 INCENP SEC24B GINS3 SP3 DUSP16 SCAF4 HDIP1 LEMD3 HS3ST5 CLSPN ZNF285 CDC27 WDR37 TSSK6 TLCD5 FZD9 FAM111A EEIG1 USP13 SLC25A25 SETDB1 CDKL5 CNTRL ZHX1-C8orf76 ZNF318 RFX3 VENTX SIAH1 LIAT1 BCL9 TAOK1 ATXN1L DACT2 SPSB2 MTERF3 ZNF215 ARHGEF7 PLA2G3 TBC1D30 ILDR1 TIGD7 YARS2 SEMA3A MIEF2 MAP3K8 ZBED1 PIP5K1B DNMBP TULP4 SNX27 YAE1 GATAD1 NUTM2A RBAK LRFN3 CBX2 ZNF260 MCAT KIF11 UVRAG MOCS3 KIAA0825 PLEKHG3 HYCC2 NR2C2 FOXO6 KDM1B ZNF823 SENP5 ZBTB44 COG3 ZNF263 MLLT10 ITSN2 PPP1R15A ZBTB39 ZNF354B ABL2 KIAA1586 ZNF112 TFAP2C OTULIN RNF111 DAZAP2 BCDIN3D SHANK2 ZNF552 ZNF671 NF1 IPPK MYCL NKRF PRKD2 CDCA7 GON4L TMEM115 APPBP2 SNAI2 ZNF622 GPATCH11 ETV3 PKNOX1 ATOSA FAM111B ZNF519 ACTRT3 PURA TSC22D2 HAS3 IGHMBP2 CCDC88C PRDM10 TMEM108 TFIP11 KCNA3 PSMD5 CRY2 GTF2A1 ZC3H11A TBL1XR1 C14orf93 KLHL15 KIF1B HS6ST1 SURF6 NIF3L1 UTP15 PRDM11 PHF20 GSE1 ZNF648 DAB2 ERVMER34-1 SPOPL MBNL3 RLIM TCF4 KCNB2 ZNF410 AAK1 ZNF559 FBXO5 CEP128 EDC3 GORAB TEX19 TICRR IER5 MCL1 GRB7 ERCC6L2 ZNF100 KLHL25 NLRP12 ZNF747 ZFP69B MED1 GMEB1 FANCM ZNF554 TMEM168 KCNJ12 ARIH1 CHST3 ZNF841 PDIK1L ATAD5 ZNF41 LCOR PPP1R15B SDE2 CEP76 DIDO1 CEP44 ANKRD17 RDH14 ZNF814 USP6 IRGQ DYNC1LI1 FZD3 POLR1G FGFR2 ZNF462 ZYG11B ZNF865 TGS1 MPHOSPH10 FEM1C TRIM33 ZNF680 ZNF850 SAMD8 PHF23 TMEM223 KIF13A DEPDC7 C18orf54 CNKSR3 BRCA2 ZIC5 NOL4L KLHL21 AFG2A NSUN3 FOXJ3 ROCK2 SP5 NDC80 ZNF45 STIM2 CENPC STK17A DENND4A ATF2 ZNF415 MGAT3 CDC5L SLITRK4 ST6GAL1 RANBP9 ZNF746 EXOG RXYLT1 ZNF277 HTR2C SUSD6 GPR37 FRAT1 NOAZFP GAB2 FOXN2 TEX2 TMEM74 PIGM NIPAL1 GPSM2 RIPK4 FNIP2 FAM220A ARMC5 GZF1 AEN ATL2 KMT2A LATS1 CCDC112 UTP25 KBTBD2 ZNF490 ZNF461 TEF LRIG1 TRIM35 ZNF879 SEMA6D ZNF225 FZD7 DIPK1A RSPRY1 ZNF224 SYNJ1 RAB40C LPAR1 KEAP1 KBTBD8 PDZD2 ZNF793 TOR1AIP2 KICS2 EGR2 AP4E1 MYO9A OSBPL11 BICD2 PDCL ZBTB8B C12orf60 ZNF235 PPP1R3D ZFAND5 ZNF530 NEIL3 ZNF382 RND3 ELAC1 SOX4 KBTBD7 RANBP10 ZNF644 ESF1 FIGN SMIM13 RNF2 KLHL11 SPIN2B ZNF776 SPIN2A DENND4C ADAT1 CPTP SPIN4 NUAK1 ZNF567 AMIGO2 GPBP1L1 DUSP5 NCOA2 DAGLA C19orf44 THNSL1 NHSL2 DDX20 UBIAD1 KIF23 SLA KCTD9 POLQ MKLN1 PITPNC1 TMEM132D PWWP2A BBS12 NRROS CHD6 ZNF853 C17orf67 CHAMP1 MNT ERCC6L STRN TMEM229A ANKRD50 ZKSCAN4 ETFBKMT MTHFR PRR14L DDX59 C7orf25 DSTYK C10orf88 ZBTB18 SOX2 PGAP4 FOSL2 CAMSAP2 ERC2 SMAD3 ZNFX1 ARRDC4 TGFBRAP1 NAIF1 RNF103 TNFRSF8 ZNF12 MIMS1 ALG11 ARHGEF11 RAB11FIP4 NAF1 ZFYVE1 ZNF621 KIF16B ARHGAP12 ZNF525 MAPK7 ZNF134 ETS2 ZBTB26 PPP1R8 CDC42EP4 KLHL8 CAMSAP1 MRTFB BICD1 FOXP1 ARHGEF3 PROB1 ZBTB41 SYNJ2BP MTNAP1 GALNT3 ZNF611 UNC5D TP53BP2 ARID1A ZBTB7B TRIM27 MSL1 ST3GAL1 ASB1 PEX13 C2orf42 TNFRSF11A LRRTM1 HFM1 ZNF502 FHDC1 IRX5 ZFP30 ESS2 ZNF681 C5orf24 HSF2 SERTAD2 B3GALT5 SLC16A14 BORA MYOZ3 RBM7 PCDH20 RBMS3 RXRB DLC1 NLGN4X CCDC121 BRPF3 ZFHX3 PEX12 SPRYD3 MFAP3L ZNF148 NFKBIL1 ZNF813
Column: mmc5.xlsx-Sheet1-gene_id

Paper: PMC4912386 (part 2 of 3)
